Gene lists read by software from the paper's tables and supplementary files (Rummagene). Names were converted to human gene symbols, whatever the organism studied; row order is not kept.

Genes (16): ABL1, APC, CTNNB1, CTNND1, ERBB2, GALNT10, GALNT15, GALNT2, GRB2, JUP, LRATD2, LYN, MUC1, SIGLEC1, SOS1, ZAP70
Column: main.nxml--Gene

Genes (24): ABL1, APC, CTNNB1, CTNND1, EGFR, ERBB2, ERBB3, ERBB4, GALNT1, GALNT10, GALNT12, GALNT15, GALNT2, GRB2, JUP, LCK, LYN, MUC1, OSGEP, PRKCD, SIGLEC1, SOS1, SRC, ZAP70
Column: mmc1.docx-0-List_of_gene
Caption: package in R. The 25 genes of the MUC1 network [21] plus FAM84B [22] (**Supplementary Table 1**)  Supplementary Table 1List of the MUC1 Network Genes and FAM84B Used in Variable Selection

Paper: PMC5605493
